Gene lists read by software from the paper's tables and supplementary files (Rummagene). Names were converted to human gene symbols, whatever the organism studied; row order is not kept.

Genes (2339): AAR2 AARS2 AASDHPPT ABCA3 ABCB10 ABCC1 ABCF1 ABCF2 ABHD17B ABHD17C ABHD2 ABI2 ABL1 ABL2 ABRAXAS2 ACACA ACAD8 ACBD3 ACLY ACOX1 ACOX3 ACTR1A ACTR5 ACTR8 ACVR1 ACVR1B ACVR2A ADAM10 ADAM19 ADAR ADAT1 ADCY6 ADD1 ADD2 ADGRB3 ADGRL1 ADGRL3 ADNP ADNP2 ADO ADSS2 AFAP1 AFF4 AFTPH AGFG1 AGK AGL AGO2 AGO4 AGPAT1 AGRN AGTPBP1 AHCTF1 AHDC1 AIFM1 AIRIM AKAP1 AKAP10 AKAP13 AKAP17A AKAP8 AKAP9 AKT1 ALG13 ALG9 ALKBH4 ALKBH5 ALKBH8 AMBRA1 AMER1 AMER3 AMMECR1L AMOTL1 AMOTL2 ANAPC1 ANAPC7 ANGEL2 ANK2 ANK3 ANKFY1 ANKIB1 ANKLE2 ANKMY2 ANKRD11 ANKRD12 ANKRD13B ANKRD13C ANKRD17 ANKRD27 ANKRD28 ANKRD50 ANKS1A AP1B1 AP1G1 AP1M1 AP2A2 AP2B1 AP3D1 AP5Z1 APBA2 APC2 API5 APPBP2 APPL1 AQR ARB2A ARCN1 AREL1 ARF6 ARFGAP1 ARFGAP2 ARFGAP3 ARFGEF1 ARHGAP1 ARHGAP21 ARHGAP35 ARHGAP39 ARHGEF11 ARHGEF12 ARHGEF18 ARHGEF2 ARHGEF7 ARID1A ARID1B ARID2 ARID4A ARID4B ARIH1 ARIH2 ARK2C ARK2N ARL10 ARMC1 ARMC8 ARMH3 ARMH4 ARPIN ARSB ASAP1 ASAP2 ASB7 ASB8 ASH1L ASH2L ASIC1 ASTN1 ASXL1 ASXL3 ATCAY ATE1 ATF2 ATF6 ATF6B ATF7IP ATG14 ATG16L1 ATMIN ATN1 ATP13A1 ATP13A3 ATP2C1 ATP6V0A2 ATP8A2 ATP9A ATRN ATRX ATXN10 ATXN2 ATXN2L ATXN7 ATXN7L1 AVL9 AXIN1 AXIN2 B3GALT1 B4GALT3 B4GALT5 BAG5 BAG6 BAHD1 BANP BASP1 BAZ1B BAZ2A BBS1 BCDIN3D BCL2L1 BCL7A BCL9 BCL9L BCLAF1 BCLAF3 BCOR BCORL1 BCR BDP1 BFAR BICD1 BICD2 BICRA BICRAL BIRC6 BIVM BLMH BLOC1S6 BLTP1 BLTP2 BMI1 BMPR1A BMPR2 BMS1 BNIP3L BOD1L1 BPNT2 BPTF BRAF BRAP BRCC3 BRD1 BRD10 BRD2 BRD3 BRD4 BRD8 BRD9 BRF1 BRPF1 BRPF3 BRSK2 BRWD1 BSDC1 BTAF1 BTBD7 BTN2A1 BTRC BYSL C10orf88 C17orf100 C19orf12 C19orf44 C2CD3 C2CD5 C2orf69 C3orf70 C5orf22 C5orf24 C6orf47 C6orf89 CAB39 CABIN1 CABLES2 CACNA1B CACNA1E CACTIN CADM4 CAMSAP1 CAMSAP2 CAND1 CAND2 CANT1 CAPN1 CAPN5 CAPN7 CAPRIN1 CARF CARM1 CASC3 CASK CASP2 CASTOR2 CBFA2T2 CBL CBLL1 CBX4 CCAR2 CCDC117 CCDC120 CCDC137 CCDC177 CCDC186 CCDC43 CCDC6 CCDC93 CCDC97 CCNG2 CCNK CCNT1 CCNT2 CCNYL1 CCP110 CCSAP CCSER2 CD200 CDC42BPB CDC42EP3 CDH2 CDK11A CDK12 CDK13 CDK19 CDK5R1 CDRT4 CDV3 CELF1 CELF2 CELF3 CELF5 CELF6 CELSR2 CELSR3 CEP104 CEP170 CEP350 CEP41 CEP68 CEP85 CEP85L CEP97 CERS6 CGGBP1 CHAMP1 CHD2 CHD3 CHD4 CHD6 CHD8 CHD9 CHERP CHFR CHML CHMP7 CHTF8 CHUK CIAO1 CIC CIDEB CILK1 CIPC CIZ1 CKAP4 CKAP5 CLASP1 CLASP2 CLCN3 CLCN4 CLCN6 CLDN12 CLEC16A CLINT1 CLIP1 CLIP2 CLIP3 CLPB CLPTM1L CLPX CLVS1 CMIP CMTM1 CMTR1 CNEP1R1 CNNM2 CNNM4 CNOT1 CNOT2 CNOT3 CNOT4 CNOT6 CNOT6L COA7 COG3 COG8 COLGALT1 COPA COPB2 COPG1 COPG2 COPS7B CORO2B COX10 COX15 COX18 CPEB4 CPLANE1 CPSF6 CPSF7 CRACD CRAMP1 CRCP CREB1 CREBBP CREBZF CRK CRKL CRTC3 CS CSDE1 CSGALNACT2 CSK CSNK1A1 CSNK1D CSNK1E CSNK1G1 CSNK1G3 CSNK2A1 CSNK2A2 CSRNP2 CSTF1 CSTF2 CSTF2T CTBP1 CTC1 CTCF CTDP1 CTIF CTNND2 CTPS1 CTR9 CTTNBP2NL CUL1 CUL2 CUL4A CUL4B CUL5 CUL7 CYB5D1 DAGLB DAPK1 DAXX DAZAP1 DCAF1 DCAF10 DCAF12 DCAF17 DCAF5 DCAF7 DCAKD DCLK1 DCP1A DCP1B DCP2 DCTN4 DCTN5 DCUN1D3 DDB1 DDHD1 DDI2 DDX17 DDX19A DDX19B DDX21 DDX23 DDX3X DDX42 DDX46 DDX6 DEDD DENND4A DENND5B DEPDC5 DERL1 DFFB DGCR2 DGCR8 DGKD DGKI DHX16 DHX29 DHX30 DHX33 DHX34 DHX35 DHX36 DHX37 DHX38 DHX57 DHX8 DIAPH1 DICER1 DIDO1 DIP2A DIP2B DIP2C DIRAS1 DIS3 DIS3L2 DISP2 DIXDC1 DLG3 DLG5 DLGAP4 DLST DMXL2 DNAAF10 DNAAF9 DNAJB5 DNAJC11 DNAJC13 DNAJC14 DNAJC18 DNM1L DNMT1 DOCK4 DOLPP1 DOP1A DOP1B DPH1 DPYSL2 DPYSL4 DROSHA DSTYK DTX1 DTX3 DTX4 DUSP18 DVL3 DYM DYNC1H1 DYRK1A DYRK2 EAF1 EARS2 EDC3 EDC4 EDEM1 EDEM3 EDRF1 EFNA3 EFR3B EFTUD2 EGLN1 EHBP1 EHMT1 EHMT2 EI24 EIF2AK1 EIF2AK3 EIF2AK4 EIF2B1 EIF2B5 EIF2S3 EIF3A EIF3B EIF4E2 EIF4ENIF1 EIF4G1 EIF4G3 EIF4H ELAC2 ELAVL3 ELAVL4 ELF2 ELFN2 ELL ELOA ELOVL6 ELP1 ELP3 EMC1 EML4 EMSY ENOX1 EP300 EP400 EPC1 EPC2 EPG5 EPM2AIP1 EPRS1 EPS15L1 ERC1 ERCC3 ERCC4 ERCC5 ERCC6 ERCC6L2 ERGIC1 ERRFI1 ESCO1 ESS2 ETNK1 ETV3 EXD2 EXO5 EXOC2 EXOC4 EXOC6B EXOC7 EXOC8 EXOSC2 EXT2 EXTL3 EYA3 FAABTP FAF1 FAF2 FAM110B FAM117B FAM120B FAM131B FAM13A FAM13B FAM161B FAM168A FAM168B FAM171A1 FAM193A FAM20B FAM220A FAM222B FAM53C FAM8A1 FAM91A1 FAN1 FASN FAXC FBH1 FBRS FBRSL1 FBXL14 FBXL20 FBXO11 FBXO21 FBXO28 FBXO3 FBXO38 FBXO42 FBXO45 FBXO46 FBXW11 FBXW2 FCHO2 FCHSD2 FEM1A FEM1B FGD1 FGD4 FHIP1B FHIP2A FHL1 FHOD3 FKBP15 FKTN FLII FLVCR1 FNDC3A FNIP1 FNIP2 FOCAD FOXJ2 FOXJ3 FOXK1 FOXK2 FOXO3 FOXRED2 FRMD4A FRS2 FSCN1 FTO FTSJ1 FUBP1 FXR2 FXYD6 FYTTD1 FZR1 G3BP2 G6PD GABRA3 GABRB3 GABRG3 GAK GALNT2 GALNT8 GANAB GAPVD1 GARRE1 GARS1 GATAD2B GBF1 GCC1 GCN1 GDAP1 GDAP2 GDI1 GEMIN4 GEMIN5 GFPT1 GGA1 GGA3 GGNBP2 GID4 GID8 GIGYF2 GIT2 GLE1 GLG1 GLYR1 GMEB1 GMEB2 GMPPB GNA11 GNAO1 GNAQ GNB1 GNB4 GNE GNL1 GNPNAT1 GNPTAB GOLGA2 GOLGA3 GOLGA5 GOLM1 GOLM2 GOLPH3 GON4L GOPC GORASP2 GOSR1 GPAT4 GPATCH1 GPATCH2L GPATCH8 GPD2 GPHN GPN1 GPR107 GPR161 GPR173 GPRASP3 GRAMD4 GRB10 GRB2 GRIK5 GRIP1 GRK3 GRK5 GRM5 GRPEL2 GRWD1 GSDME GSE1 GSK3B GSPT1 GTF2A1 GTF2F1 GTF2H3 GTF2I GTF2IRD1 GTF3C1 GTF3C2 GTF3C4 GTPBP1 GTPBP2 GTPBP3 GUF1 GVQW3 GZF1 HAPSTR1 HARS2 HCFC1 HCFC2 HDAC4 HDAC6 HDLBP HDX HEATR5B HEATR6 HECA HECTD1 HECTD2 HECTD3 HECTD4 HECW1 HECW2 HELZ HERC1 HERC2 HERC3 HERC4 HERPUD2 HGS HGSNAT HIF1A HIF1AN HINFP HINT3 HIP1 HIPK3 HIRA HIVEP1 HK1 HLCS HLTF HMG20A HMGXB3 HMGXB4 HNRNPH2 HNRNPUL1 HNRNPUL2 HOOK3 HP1BP3 HPS3 HPS4 HS6ST1 HSDL1 HSPA4 HTT HUWE1 IARS1 IBTK ICA1L ICE1 IDE IFT140 IFT172 IFT38 IGF1R IGF2R IGHMBP2 IKZF4 IL17RD ILF3 IMMT ING1 INO80 INPP4A INPP5E INPP5F INPP5K INSR INTS1 INTS15 INTS3 INTS4 INTS5 INTS6 INTS9 IP6K1 IPO7 IPO9 IQCE IREB2 IRF2BP2 IRF2BPL IRGQ IRS1 ISG20L2 IST1 ITPKC IWS1 JADE1 JAKMIP2 JARID2 JMJD1C JMY JOSD1 JRK JRKL KANSL1 KANSL3 KAT14 KAT6A KAT6B KAT7 KATNAL1 KATNIP KBTBD2 KBTBD4 KBTBD6 KBTBD7 KCNA3 KCNQ2 KCTD10 KCTD20 KCTD5 KCTD7 KDM1B KDM2A KDM2B KDM3B KDM4A KDM4B KDM5A KDM5B KDM5C KDM6A KDM6B KHDC4 KHDRBS1 KHSRP KIAA0232 KIAA0408 KIAA0586 KIAA0753 KIAA1191 KIAA1549 KIAA1549L KIDINS220 KIF1B KIF21A KIF21B KIF2A KIF3B KIF3C KIFAP3 KLF11 KLF3 KLF7 KLF8 KLHDC10 KLHL11 KLHL12 KLHL15 KLHL18 KLHL20 KLHL22 KLHL26 KLHL27 KLHL28 KLHL36 KLHL42 KMT2A KMT2C KMT2D KMT2E KMT5A KMT5B KPNA1 KPNA3 KPNA4 KPNA6 KPNB1 KRAS KSR1 L1CAM L2HGDH L3MBTL2 LARP1 LARP4 LARP4B LARS1 LASP1 LATS1 LCLAT1 LDB1 LEMD2 LEMD3 LEO1 LETM1 LETMD1 LGALSL LHFPL4 LIG3 LIN54 LMBR1 LNPK LONP2 LONRF1 LPGAT1 LPIN2 LRCH3 LRIG2 LRP6 LRP8 LRPPRC LRRC20 LRRC37B LRRC41 LRRC47 LRRC59 LRRFIP1 LRRTM2 LSG1 LSM14B LTN1 LZTR1 MACF1 MACIR MACO1 MAEA MAGED1 MAGEE2 MAGEF1 MAGI2 MAGI3 MANEAL MAP1B MAP1S MAP2 MAP3K13 MAP3K2 MAP3K3 MAP3K4 MAP3K7 MAP4K3 MAP4K5 MAPK14 MAPK7 MAPKAPK5 MAPKBP1 MAPRE2 MAPT MARCHF4 MARCHF6 MARK1 MARK2 MARK3 MARK4 MARS2 MAST2 MAU2 MAX MBD1 MBD5 MBTPS1 MBTPS2 MCM3AP MDM2 MEAK7 MECP2 MED1 MED12 MED13 MED13L MED14 MED15 MED23 MED24 MED25 MED26 MED9 MEGF8 MEGF9 MEN1 METAP1 METTL13 MEX3C MFHAS1 MFN2 MGA MGAT3 MGAT5 MGRN1 MIA3 MICAL3 MICU1 MIDEAS MIDN MIEF1 MIER2 MKRN1 MKRN2 MLH3 MLLT1 MLLT10 MLXIP MMP16 MMS19 MNT MOB1B MOB3A MOCS3 MOGS MON1B MON2 MORC2 MORC3 MPRIP MRFAP1L1 MRPS27 MRTFA MSL1 MSL2 MSMP MTA1 MTCL3 MTDH MTF1 MTG2 MTHFD1L MTHFR MTHFSD MTMR1 MTMR12 MTMR2 MTMR3 MTMR4 MTMR9 MTNAP1 MTOR MTPN MTRFR MTSS1 MTUS2 MUL1 MVB12B MXD1 MYH10 MYO18A MYO9A MYSM1 MYT1L N4BP1 NAA25 NAA30 NAA35 NAA40 NADK NAIF1 NALF1 NAT10 NAV1 NAV3 NAXD NBAS NBEA NBPF1 NBR1 NCAM1 NCAN NCBP1 NCBP2 NCBP3 NCK2 NCKAP5L NCLN NCOA1 NCOA2 NCOA3 NCOA5 NCOA6 NCOR1 NDST1 NDST2 NEDD4L NEK1 NEK4 NELFA NEU3 NEURL4 NEXMIF NF1 NF2 NFRKB NFX1 NFXL1 NFYC NHSL3 NIN NIPBL NIPSNAP1 NKRF NLE1 NLGN2 NLGN3 NLN NMNAT2 NMT2 NNT NOC2L NOL4 NOL4L NOL6 NOL8 NOL9 NOLC1 NOM1 NOP14 NOP2 NOP9 NOVA2 NPAT NPEPPS NPLOC4 NPR2 NR2C2 NRBP1 NRDE2 NRF1 NRXN1 NSD1 NSD3 NSG2 NSMAF NSUN2 NT5C2 NTRK3 NUB1 NUDT10 NUDT3 NUFIP1 NUFIP2 NUMA1 NUMB NUP133 NUP153 NUP155 NUP188 NUP214 NUP50 NUP58 NUP62 NUP98 NUS1 NXF1 NYAP1 NYAP2 OCRL OGA OGFOD1 OGT OPHN1 ORC2 ORMDL3 OS9 OSBP OSBPL11 OTUD1 OTUD4 OXSR1 PABPC4 PACS1 PAFAH1B1 PAFAH1B2 PAK2 PAK5 PALB2 PAN3 PANK1 PANK3 PANK4 PANX1 PAPOLG PAPSS1 PAQR3 PARG PARP16 PARP6 PASK PATL1 PATZ1 PBRM1 PCBP1 PCDHA2 PCDHA4 PCDHB10 PCDHB12 PCDHB14 PCDHB15 PCDHB16 PCDHB2 PCDHB3 PCDHB5 PCDHB6 PCDHGA2 PCF11 PCGF3 PCIF1 PCM1 PCMTD2 PCNX1 PCNX3 PCSK7 PCYOX1 PCYT1B PDCD11 PDCD6IP PDCD7 PDE12 PDE4D PDE4DIP PDHA1 PDIK1L PDP2 PDPK1 PDS5A PDS5B PDSS2 PDXDC1 PDZD8 PELO PELP1 PEX1 PEX13 PEX26 PEX5 PFAS PFKFB4 PGAP1 PGS1 PHACTR4 PHAX PHC1 PHC2 PHC3 PHF12 PHF13 PHF2 PHF20 PHF20L1 PHF21A PHF3 PHF8 PHKA2 PHKB PHRF1 PHTF2 PI4KB PIAS1 PIAS2 PIAS4 PICALM PIGG PIGM PIK3C2B PIK3C3 PIK3CA PIK3CD PIK3R2 PIKFYVE PIP4K2B PIP5K1A PJA1 PKNOX1 PLAA PLCG1 PLCL2 PLEKHA5 PLEKHA8 PLEKHM3 PLPP6 PLXNA1 PLXNA2 PLXNA3 PML PMS2 PNMA1 POFUT1 POFUT4 POGK POGZ POLDIP3 POLG POLR1A POLR1B POLR2D POLR3A POLR3B POLR3C POLR3D POLR3E POM121 POM121C POMK PPIL2 PPM1F PPME1 PPP1R10 PPP1R12A PPP1R15B PPP1R8 PPP1R9A PPP2R1A PPP2R2D PPP2R5D PPP2R5E PPP4R3A PPP6R2 PPP6R3 PPRC1 PRCC PRDM10 PRDM2 PRDM4 PREP PRKAA1 PRKAB1 PRKAB2 PRKAR2A PRKAR2B PRKCI PRKDC PROSER1 PRP4K PRPF4 PRPF40B PRPF8 PRPSAP1 PRR12 PRR14L PRR3 PRRC2A PRRG3 PRUNE1 PSMD1 PSMD11 PSMD2 PSMD3 PSMD5 PSME4 PSMF1 PSPC1 PTEN PTGFRN PTGIS PTK2 PTPN1 PTPN21 PTPN23 PTPN9 PTPRD PTPRF PTPRS PUM1 PUM2 PURG PVR PWWP2A PWWP3A PXMP4 PYGB PYGO1 PYGO2 QRICH1 R3HCC1L R3HDM2 RAB11B RAB14 RAB2B RAB35 RAB39B RAB3D RAB3GAP2 RAB9B RABEP1 RABGAP1 RABGAP1L RABGEF1 RAD17 RAD23B RAD50 RAD54L2 RAE1 RAF1 RAI1 RALGAPA1 RALGAPA2 RALGAPB RALGDS RALGPS1 RANBP10 RANBP2 RANBP3 RANBP6 RANBP9 RAPGEF1 RAPGEF2 RAPH1 RASA1 RASAL2 RBAK RBBP5 RBFOX2 RBL2 RBM10 RBM14 RBM15 RBM15B RBM18 RBM19 RBM22 RBM23 RBM26 RBM27 RBM28 RBM33 RBM4B RBMXL1 RBSN RC3H1 RC3H2 RCOR1 RCOR3 RDH11 RELCH REPS1 RERE RESF1 RETREG3 REV1 REXO4 RFC1 RFX1 RFX7 RGP1 RGS12 RIC1 RIC8A RIC8B RICTOR RIF1 RIMKLB RIMOC1 RLIM RNASEH1 RNF10 RNF111 RNF121 RNF144A RNF145 RNF146 RNF150 RNF168 RNF169 RNF185 RNF19B RNF20 RNF214 RNF216 RNF24 RNF34 RNF38 RNF4 RNF40 RNF41 RNF44 RNGTT RNMT RNPEP RNPS1 ROBO2 RPAP1 RPE RPGRIP1L RPIA RPL7L1 RPRD1B RPRD2 RPS6KB1 RPS6KC1 RPTOR RPUSD4 RRAGC RRN3 RRP1B RSAD1 RSBN1L RSF1 RSPRY1 RTF1 RTL10 RTL6 RTL8B RTN1 RTN4 RUBCN RUFY3 RUNDC1 RUSC1 RUSC2 RXRB RYBP SACS SAFB SAMD8 SANBR SAP130 SAR1A SARM1 SART3 SBF2 SBK1 SBNO1 SCAF4 SCAF8 SCAI SCAMP1 SCAP SCAPER SCARB2 SCFD2 SCO1 SCYL2 SCYL3 SDAD1 SEC14L1 SEC16A SEC23B SEC23IP SEC24A SEC24B SEC24C SEC24D SEC31A SEC61A1 SEC63 SECISBP2 SEL1L SEMA4C SEMA4F SENP5 SENP6 SENP7 SEPTIN3 SERAC1 SERTAD2 SESTD1 SETBP1 SETD1A SETD1B SETD2 SETD5 SETDB1 SETX SF1 SF3A1 SF3B2 SF3B3 SF3B4 SFMBT1 SFXN1 SFXN3 SGTA SH2D3C SH3BP5 SH3BP5L SH3GL1 SH3PXD2B SHOC2 SHPRH SIK2 SIMC1 SIN3A SIN3B SIPA1L3 SIRAL2 SKI SKIC3 SLAIN2 SLBP SLC11A2 SLC12A6 SLC16A14 SLC16A2 SLC17A5 SLC22A23 SLC23A2 SLC25A25 SLC25A30 SLC25A36 SLC25A46 SLC25A51 SLC30A4 SLC30A5 SLC35A3 SLC35B4 SLC35C1 SLC35D4 SLC35E1 SLC35E2B SLC35E3 SLC35F1 SLC37A3 SLC38A1 SLC38A2 SLC38A7 SLC39A6 SLC39A7 SLC39A9 SLC43A2 SLC4A8 SLC67A2 SLC6A15 SLC71A1 SLC7A1 SLC7A6 SLC7A6OS SLC9B2 SLF2 SLIT1 SLTM SLX4 SMAD1 SMAD2 SMAP1 SMARCA2 SMARCA4 SMARCAL1 SMARCC2 SMARCD1 SMCHD1 SMCR8 SMG1 SMG6 SMG7 SMG8 SMPD3 SMPD4 SMU1 SMURF1 SMYD4 SMYD5 SNAPC3 SNAPC4 SND1 SNIP1 SNRK SNRNP200 SNX12 SNX19 SNX27 SNX29 SNX30 SOCS7 SON SORBS2 SOS1 SOS2 SP4 SPAG9 SPATS2 SPECC1L SPEN SPIN1 SPIN3 SPIRE1 SPIRE2 SPOP SPPL3 SPRING1 SPTAN1 SPTY2D1 SRC SRCAP SREBF2 SRF SRGAP2 SRGAP2B SRGAP3 SRPK1 SRPK2 SRRM1 SRRM2 SRRM4 SS18L1 SSBP3 SSH1 SSH2 ST3GAL2 ST6GAL1 STAM STAM2 STARD7 STAU1 STAU2 STIM2 STIP1 STK35 STK4 STK40 STOX2 STRADA STRBP STRIP1 STRN3 STRN4 STT3A STX6 SUDS3 SUFU SUGP2 SUN1 SUPT20H SUPT5H SUPT6H SURF6 SUSD1 SYMPK SYNC SYNRG SZT2 TAB1 TAB2 TAB3 TACC2 TADA1 TADA2A TADA2B TAF1 TAF2 TAF4 TAF5L TANC2 TANGO6 TAOK1 TASOR TASOR2 TATDN2 TBC1D10B TBC1D14 TBC1D16 TBC1D22B TBC1D23 TBC1D24 TBC1D25 TBC1D2B TBC1D30 TBC1D5 TBCD TBCEL TBCK TBL1XR1 TBP TCAF1 TCERG1 TCF20 TCF4 TCOF1 TDRKH TECPR1 TENT4A TENT4B TERF2 TERF2IP TET2 TET3 TFCP2 TFG TFIP11 TGFBRAP1 THRAP3 THUMPD1 TIAL1 TIMP2 TLK2 TM9SF3 TM9SF4 TMCC1 TMED8 TMEM121B TMEM127 TMEM131 TMEM167B TMEM169 TMEM170B TMEM181 TMEM184C TMEM185A TMEM192 TMEM201 TMEM209 TMEM213 TMEM245 TMEM248 TMEM43 TMEM63B TMEM81 TMF1 TMOD3 TMUB2 TNFAIP1 TNKS TNKS2 TNPO2 TNPO3 TNRC18 TNRC6A TNRC6C TOMM20 TOMM70 TOP1 TOP3A TOP3B TOPBP1 TOPORS TOR1A TOR1B TOX4 TP53BP1 TPP2 TPR TRAF6 TRAF7 TRAK1 TRAPPC10 TRAPPC11 TRAPPC12 TRAPPC8 TRAPPC9 TRIM2 TRIM27 TRIM32 TRIM33 TRIM35 TRIM46 TRIM68 TRIO TRIP12 TRMT44 TRO TRPC4AP TRRAP TSC1 TSC2 TSC22D1 TSC22D2 TSEN2 TSNARE1 TSPAN5 TSPYL4 TSPYL5 TSR1 TSSK2 TSTD2 TTC17 TTC19 TTC21B TTC3 TTC39C TTC4 TTC9 TTF1 TTI1 TTL TTLL12 TTLL5 TTYH3 TUB TUBGCP2 TUBGCP3 TUBGCP4 TUFT1 TUG1 TULP4 TUT4 TUT7 TWNK TXLNA TXLNG TXNDC16 TXNRD1 TYW1 TYW2 U2AF2 U2SURP UAP1 UBA1 UBA5 UBA6 UBAP2 UBAP2L UBE2G1 UBE2G2 UBE2H UBE2J1 UBE2O UBE2R2 UBE2Z UBE3A UBE3B UBE3C UBE4A UBE4B UBFD1 UBIAD1 UBN1 UBP1 UBQLN1 UBQLN2 UBQLN4 UBR1 UBR2 UBR4 UBR5 UBR7 UBTD2 UBTF UBXN2B UCK2 UGCG UGGT1 ULK2 UNC13B UNC79 UNK UNKL UPF1 UPF2 UPRT URB1 URB2 URGCP USB1 USF3 USP10 USP13 USP19 USP20 USP21 USP22 USP24 USP30 USP31 USP33 USP34 USP35 USP37 USP38 USP4 USP42 USP47 USP48 USP49 USP7 USP9X UTP14A UTP14C UTP23 UTP25 UVRAG VAC14 VARS1 VCF1 VCP VCPIP1 VEZT VGLL4 VHL VIPAS39 VKORC1L1 VLDLR VMA12 VMA22 VPS13B VPS13C VPS16 VPS18 VPS26B VPS26C VPS33A VPS33B VPS35 VPS37A VPS39 VPS45 VPS4A VPS52 VPS53 VPS8 VTI1A WAC WAPL WASF1 WASHC5 WBP11 WBP1L WDFY1 WDFY3 WDR11 WDR20 WDR26 WDR3 WDR33 WDR35 WDR36 WDR37 WDR4 WDR44 WDR47 WDR48 WDR5 WDR55 WDR59 WDR6 WDR77 WDR81 WDR82 WDTC1 WIZ WNK2 WNK3 WRNIP1 WWP2 XAB2 XIAP XKR7 XPNPEP1 XPO4 XPO5 XPO6 XPO7 XXYLT1 YEATS2 YKT6 YLPM1 YME1L1 YOD1 YTHDC1 YTHDC2 YTHDF1 YTHDF2 YTHDF3 YWHAG YY1 YY1AP1 ZBED4 ZBTB11 ZBTB17 ZBTB2 ZBTB21 ZBTB22 ZBTB24 ZBTB25 ZBTB26 ZBTB35 ZBTB38 ZBTB39 ZBTB40 ZBTB43 ZBTB44 ZBTB49 ZBTB8A ZBTB9 ZC3H11A ZC3H13 ZC3H14 ZC3H18 ZC3H3 ZC3H4 ZC3H6 ZC3H7A ZC3H7B ZC4H2 ZCCHC14 ZCCHC2 ZCCHC8 ZDHHC17 ZDHHC18 ZDHHC3 ZDHHC5 ZDHHC7 ZFAND5 ZFAT ZFC3H1 ZFP1 ZFP28 ZFP30 ZFP62 ZFP64 ZFP69B ZFP82 ZFP90 ZFP91 ZFR ZFTA ZFX ZFYVE1 ZFYVE26 ZFYVE27 ZFYVE9 ZHX1 ZKSCAN1 ZKSCAN2 ZKSCAN3 ZKSCAN4 ZKSCAN5 ZKSCAN8 ZMIZ1 ZMIZ2 ZMYM2 ZMYM3 ZMYM4 ZMYND11 ZMYND8 ZNF12 ZNF132 ZNF134 ZNF135 ZNF136 ZNF142 ZNF146 ZNF148 ZNF154 ZNF160 ZNF17 ZNF174 ZNF175 ZNF18 ZNF182 ZNF189 ZNF197 ZNF2 ZNF202 ZNF207 ZNF211 ZNF212 ZNF213 ZNF221 ZNF224 ZNF229 ZNF23 ZNF236 ZNF248 ZNF25 ZNF263 ZNF264 ZNF274 ZNF275 ZNF280D ZNF281 ZNF282 ZNF304 ZNF317 ZNF318 ZNF319 ZNF324 ZNF329 ZNF331 ZNF333 ZNF33A ZNF33B ZNF341 ZNF343 ZNF346 ZNF347 ZNF362 ZNF37A ZNF384 ZNF397 ZNF398 ZNF407 ZNF41 ZNF418 ZNF426 ZNF430 ZNF436 ZNF44 ZNF440 ZNF445 ZNF45 ZNF451 ZNF454 ZNF462 ZNF470 ZNF473 ZNF48 ZNF490 ZNF496 ZNF500 ZNF506 ZNF507 ZNF510 ZNF512 ZNF512B ZNF517 ZNF518B ZNF526 ZNF527 ZNF529 ZNF532 ZNF543 ZNF549 ZNF550 ZNF554 ZNF558 ZNF562 ZNF568 ZNF570 ZNF574 ZNF584 ZNF585B ZNF589 ZNF592 ZNF594 ZNF595 ZNF598 ZNF605 ZNF609 ZNF611 ZNF615 ZNF616 ZNF623 ZNF629 ZNF638 ZNF641 ZNF646 ZNF652 ZNF655 ZNF667 ZNF689 ZNF696 ZNF697 ZNF699 ZNF71 ZNF710 ZNF711 ZNF721 ZNF737 ZNF74 ZNF740 ZNF746 ZNF747 ZNF749 ZNF764 ZNF770 ZNF773 ZNF776 ZNF777 ZNF778 ZNF780A ZNF780B ZNF786 ZNF79 ZNF791 ZNF8 ZNF827 ZNF835 ZNF84 ZNF862 ZNRF1 ZPR1 ZRANB1 ZSCAN12 ZSCAN2 ZSCAN21 ZSCAN23 ZSCAN25 ZSCAN29 ZSCAN32 ZSWIM3 ZSWIM4 ZSWIM5 ZSWIM6 ZSWIM8 ZXDB ZXDC ZYG11B ZZEF1 ZZZ3
Column: 12264_2021_770_MOESM4_ESM.xls-Top-Unnamed_2
Caption: Supplementary file 4 (XLS 4802 KB)

Genes (901): AACS ABCC10 ABCD1 ABLIM3 ACIN1 ACSL1 ACTR3B ADAMTS10 ADCY1 ADCYAP1R1 ADGRB2 ADGRL2 ADRA2A AEBP2 AFDN AFF2 AFF3 AGAP1 AGAP3 AGPAT4 AHNAK2 AHR AKAP12 AKAP8L ALS2 AMER2 AMIGO3 ANKDD1A ANKRD44 ANKRD52 ANKS3 ANO4 ANO8 AP2A1 AP3B2 AP4B1 APBA1 APC ARHGAP17 ARHGAP20 ARHGAP23 ARHGAP33 ARL4C ARL8A ARPP21 ARRB1 ARRDC1 ASB6 ASPHD2 ASTN2 ATAT1 ATG2A ATG2B ATOSB ATP8A1 ATP8B2 ATXN7L2 ATXN7L3 AUTS2 B3GAT1 B4GALNT1 B4GALNT4 BACH2 BAHCC1 BCL11A BCL11B BCL2 BEND3 BHLHA15 BICDL1 BLCAP BLOC1S3 BMERB1 BTBD9 C12orf43 C17orf107 C1orf216 C22orf23 C3orf62 C8orf34 CABYR CACNA1C CACNA1H CACNA2D1 CACNB3 CACNG7 CACNG8 CADM3 CALCOCO1 CALN1 CAMK1D CAMKV CAMSAP3 CARD10 CARMIL3 CBFA2T3 CC2D1A CCBE1 CCDC142 CCDC149 CCDC157 CCDC184 CCDC57 CCDC88A CCDC88C CCN3 CDC42BPA CDH11 CDH3 CDH4 CDH6 CDHR3 CDK9 CDKL2 CDKL5 CDR2 CEMIP2 CEP164 CEP250 CES2 CFAP184 CHL1 CHRNA4 CHRNB2 CHRNE CHST11 CHST15 CIDEA CLASRP CLCN7 CLDN15 CLMP CLSTN2 CLUH CLVS2 CNIH3 CNOT12 CNR1 CNTN1 CNTN3 CNTNAP2 CNTNAP5 COG7 CORO7-PAM16 CRIM1 CRTC1 CSGALNACT1 CSPP1 CSRNP3 CTNNA2 CTTN CTTNBP2 CUL9 CUX2 CXADR CXXC4 CYP2E1 CYRIA CYTH1 CYTH3 DAAM1 DAB1 DAB2IP DACT1 DCAF12L2 DCAF4 DCC DCHS1 DCLK3 DCX DDX27 DDX51 DDX55 DENND1A DENND6B DFFA DISP3 DLGAP1 DLK2 DMPK DMTF1 DMXL1 DNAJC16 DNAJC5 DNASE1 DNM3 DOC2B DOCK3 DOCK9 DOK4 DOK6 DOT1L DPF1 DPP9 DPYSL3 DPYSL5 DRAXIN DRC4 DSCAM DSCAML1 DSEL DUSP4 DUSP8 DUSP9 DYNC1I1 DYNC2I1 DYRK1B EFNA5 EFNB3 ELAPOR1 ELK4 ELMO2 ELMOD1 EML1 ENC1 ENGASE ENTPD4 EPHA5 EPHB1 EPN2 ERBB4 ERC2 ERICH1 ERV3-1 ETV6 EVI5L EVL EXOSC6 F11R FAM124A FAM135B FAM171A2 FAM184A FAM184B FAM193B FAM20C FAM217B FAM234B FAM78B FAM81A FAT3 FAT4 FBLIM1 FBN3 FBXL18 FBXL19 FBXL2 FBXO31 FCHO1 FEZF2 FGF18 FHDC1 FHIP2B FITM2 FIZ1 FKRP FLRT1 FLRT2 FLYWCH1 FMN2 FMNL2 FN1 FNBP4 FNDC8 FOSL2 FOXG1 FOXO6 FOXP1 FRMD3 FRMD4B FRMD8 FRMPD3 FRS3 FRY FURIN FUT9 FZD4 GAA GAB2 GAL3ST4 GALNT10 GAREM1 GARNL3 GATAD2A GDF11 GDPD1 GDPD5 GFOD1 GIGYF1 GIT1 GJC1 GLB1L2 GMIP GNAL GNAZ GNL3L GOLGA1 GOLGA4 GOLGA7B GOLGB1 GPD1L GPN2 GPR12 GPR153 GPR27 GPR63 GPRIN1 GPRIN2 GPRIN3 GPSM1 GRAMD1A GREM2 GRIA1 GRIA2 GRIA3 GRIK2 GRIK3 GRIN2B GRIP2 GRIPAP1 GRK4 GRM2 GRM3 GSK3A GUCY1A1 GUCY1A2 H6PD HAS3 HBEGF HCN3 HCN4 HDAC5 HIC2 HIP1R HIPK1 HIVEP2 HIVEP3 HOOK2 HS3ST4 HS3ST5 HTR1A IBA57 ID2 IFT54 IGF2 IGFBP5 IGLON5 IGSF3 IL27RA IMPDH1 INA INHBA IRS2 ISLR2 ITGA3 ITSN1 JAG2 JAZF1 JHY JPH1 JPH4 JUP KAZN KBTBD11 KCNB2 KCNG1 KCNH2 KCNH8 KCNJ6 KCNK2 KCNK9 KCNN2 KCNQ3 KCTD12 KCTD21 KIAA0319 KIAA0930 KIF26A KIF26B KIF5C KIF7 KIFC3 KIRREL1 KIT KLC1 KLF10 KLF13 KLHL1 KLHL14 KLHL17 KLHL29 KLHL32 KRABD2 KRABD3 KREMEN1 L3MBTL3 LAMB1 LARGE1 LDB2 LENG8 LGALS8 LIMCH1 LINGO1 LINGO2 LMO3 LMO7 LMTK2 LMTK3 LONP1 LONRF2 LPL LRCH1 LRCH4 LRFN1 LRFN2 LRFN3 LRP1 LRP1B LRRC3 LRRC4 LRRC4B LRRC55 LRRC57 LRRC7 LRRC75A LRRC8A LRRN2 LRRTM4 LRSAM1 LSAMP LSM11 LSS LYSMD4 LZTS1 MACROD2 MAF MAFB MAML1 MAML3 MAMLD1 MAP2K7 MAP3K9 MAP4K4 MAP7D1 MARCHF1 MAST1 MATCAP1 MAVS MCF2L MCOLN1 MCTP1 MDGA1 MDGA2 MDM4 MDN1 MEF2C MICALL1 MMP24 MN1 MORN3 MPHOSPH8 MPP2 MPPED1 MRI1 MTCL2 MTPAP MYBBP1A MYCBP2 MYLIP MYO16 MYO1C MYO5A MYO5B MYO9B NAA60 NACAD NALF2 NATD1 NAV2 NCKAP5 NCOR2 NDOR1 NDRG1 NEDD9 NELL2 NEO1 NEURL1B NEUROD2 NFASC NFAT5 NFATC2IP NFIA NFIB NFIX NHSL1 NINL NISCH NKAIN1 NKAIN2 NKD2 NKTR NLGN1 NLGN4X NLRP2 NOCT NOVA1 NPHP4 NPRL3 NR4A2 NR4A3 NRCAM NRG3 NRXN2 NTM NTN4 NTSR1 NUAK1 NUDCD3 NUDT19 NUMBL NWD2 NXPH3 OBSCN OGFR OPCML OPRL1 OSBPL10 OSBPL2 OSBPL5 OSBPL6 OSBPL7 OTUD3 P2RY11 PACS2 PAK3 PALM PALS2 PBX1 PCDH1 PCDH10 PCDH11X PCDH17 PCDH19 PCDHA1 PCDHA13 PCDHA3 PCDHA5 PCDHA6 PCDHB4 PCDHB7 PCDHGC4 PCDHGC5 PCLO PCNT PDPR PDZD2 PDZD4 PEG10 PER1 PER2 PFKM PGM2L1 PGPEP1 PHACTR1 PHACTR3 PHLDB1 PHLPP2 PIANP PICK1 PID1 PITRM1 PKNOX2 PLCL1 PLCXD1 PLCXD2 PLD6 PLEKHG2 PLEKHM1 PLK2 PLPPR2 PLPPR4 PLPPR5 PLXNA4 PLXND1 PNPLA3 PODXL POLH POLR2A POMT1 POU3F1 POU6F1 PPAN PPAN-P2RY11 PPFIA1 PPFIA2 PPM1E PPM1L PPP1R12B PPP1R13B PPP1R26 PPP1R9B PRDM8 PRELID3A PRICKLE2 PRKAA2 PRKCE PROKR2 PRPH2 PRR16 PRR36 PRRC2C PRRT2 PRRT4 PRX PSD3 PTCH2 PTPRK PTPRO PTPRT PTPRU QSOX1 R3HDM1 RAB11FIP3 RAB40C RABL2A RABL2B RAD9A RAI2 RAP2A RAP2B RASA3 RASGEF1C RASL11B RASSF2 RBBP6 RBFOX1 RBM24 RBM5 RBM6 RCAN1 REEP1 REV3L RFPL1 RGMA RGMB RGS6 RIMS4 RIPOR1 RIPOR2 RNF112 RNF123 RNF152 RNF19A RNFT2 ROBO1 RORB RPRM RPS6KA2 RPS6KL1 RRP12 RTL5 RTN4RL1 RUNX1T1 SAFB2 SAMD10 SAMD14 SATB1 SATB2 SBF1 SBNO2 SCAF1 SCD5 SCMH1 SCN3A SCN3B SCRT2 SCUBE1 SDC3 SDK1 SEL1L3 SELENOI SEMA3E SEMA3F SEMA4B SEMA4G SEMA6A SEMA6C SEMA6D SEMA7A SERINC5 SESN2 SETD6 SETD7 SEZ6 SEZ6L SFSWAP SFT2D2 SH2B1 SH2B3 SH3BP2 SH3KBP1 SH3PXD2A SH3RF3 SHANK2 SHISA6 SHISA7 SHISA9 SHISAL1 SHROOM2 SHTN1 SIAH3 SIK1 SIPA1L2 SKIC2 SLA SLC1A1 SLC25A29 SLC29A2 SLC29A4 SLC30A10 SLC35F2 SLC35F6 SLC37A1 SLC41A2 SLC44A5 SLC46A1 SLC6A6 SLC7A5 SLC8A1 SLC8A3 SLC9A3 SLC9A6 SLC9A7 SLCO3A1 SLITRK1 SLITRK4 SLITRK5 SMG5 SNN SOBP SOCS6 SORCS1 SORCS3 SOX11 SP2 SPHKAP SPRED2 SPRY3 SPSB1 SPTBN1 SPTBN2 SRD5A1 SRGAP1 SSBP2 ST3GAL1 ST6GAL2 ST8SIA2 STAG3 STEEP1 STUM STX3 SUN2 SUPT7L SYBU SYN3 SYNGAP1 SYT13 SYT16 SYT6 SYVN1 TAF1C TAF3 TAOK2 TAOK3 TBKBP1 TBR1 TEKTIP1 TENM1 TENM2 TENM3 TENM4 TEPSIN TEX2 TEX261 THBS1 THRA THSD7A TIAM2 TLCD3B TLE3 TLE4 TLNRD1 TMCC2 TMEM108 TMEM120B TMEM132A TMEM132B TMEM151B TMEM229B TMEM44 TMEM63C TMEM74 TMEM86A TMEM94 TMOD2 TNFRSF21 TNIK TNR TOP1MT TOX TP53I11 TP53TG5 TRAF3 TRERF1 TRIB1 TRIM11 TRIM3 TRIM52 TRIM58 TRIM62 TRIM65 TRIM67 TRIM8 TRIOBP TRMT10B TRMT9B TRPM3 TRPV1 TSHZ3 TSPAN14 TTBK1 TTBK2 TTC28 TUBGCP6 UBE2QL1 UBOX5 ULK1 UNC5D USP11 USP36 USP6NL VARS2 VASH1 VASH2 VAV2 VCAN VILL VPS13D VPS37C VSTM2L WDR91 WIPF2 WIPF3 WWC1 XKR4 XYLT1 YPEL1 ZACN ZBED3 ZBTB18 ZBTB3 ZBTB34 ZBTB46 ZEB2 ZFHX2 ZFHX3 ZGPAT ZHX3 ZNF121 ZNF276 ZNF335 ZNF337 ZNF382 ZNF425 ZNF429 ZNF446 ZNF460 ZNF467 ZNF471 ZNF497 ZNF513 ZNF514 ZNF557 ZNF587 ZNF628 ZNF662 ZNF70 ZNF703 ZNF707 ZNF783 ZNF785 ZNF793 ZNF804A ZNF836 ZNF839 ZNF841 ZNF91 ZNFX1 ZSWIM1 ZSWIM9 ZYX
Column: 12264_2021_770_MOESM4_ESM.xls-TriM-only-Unnamed_1
Caption: Supplementary file 4 (XLS 4802 KB)

Genes (945): AAR2 AASDHPPT ABCB10 ABHD17B ABHD17C ABRAXAS2 ACBD3 ACLY ACTR1A ACTR5 ACTR8 ACVR2A ADAM10 ADNP2 ADSS2 AGFG1 AGK AGL AHCTF1 AIFM1 AIRIM AKAP10 AKT1 ALG13 ALG9 ALKBH4 AMOTL2 ANAPC7 ANGEL2 ANKLE2 ANKMY2 ANKRD50 API5 APPBP2 APPL1 AQR ARB2A ARCN1 ARF6 ARFGAP2 ARFGAP3 ARID2 ARID4A ARID4B ARK2N ARMC1 ARMC8 ARMH3 ARPIN ASB7 ASB8 ASH2L ATE1 ATF2 ATF6 ATF7IP ATP2C1 ATP6V0A2 ATXN10 B4GALT3 BAG5 BAG6 BANP BAZ1B BCDIN3D BCLAF1 BCLAF3 BFAR BICD1 BIVM BLMH BLOC1S6 BMI1 BMPR1A BMS1 BNIP3L BPNT2 BRAP BRD8 BRD9 BRWD1 BTAF1 BTBD7 BYSL C10orf88 C17orf100 C19orf12 C2orf69 C5orf22 C5orf24 C6orf47 CAB39 CAND1 CANT1 CAPN1 CAPN7 CAPRIN1 CARF CASC3 CASK CCDC117 CCDC177 CCNG2 CCNK CCNT1 CCNT2 CCNYL1 CCP110 CDC42EP3 CDH2 CDV3 CEP41 CEP85 CEP85L CEP97 CERS6 CGGBP1 CHD4 CHD9 CHML CHUK CIAO1 CIDEB CKAP4 CLASP2 CLCN3 CLINT1 CLPTM1L CLPX CNEP1R1 CNOT1 CNOT2 CNOT6 CNOT6L COG3 COPB2 COPG2 COPS7B COX15 COX18 CPSF6 CRCP CREB1 CREBZF CRK CRKL CSDE1 CSGALNACT2 CSNK1A1 CSNK1G1 CSNK1G3 CSNK2A1 CSTF1 CSTF2 CSTF2T CTCF CTPS1 CTR9 CTTNBP2NL CUL1 CUL2 CUL4A CUL4B CUL5 DAZAP1 DCAF1 DCAF10 DCAF12 DCAF17 DCAF7 DCAKD DCP1B DCP2 DCTN4 DCTN5 DDB1 DDX19A DDX19B DDX21 DDX23 DDX3X DDX46 DDX6 DEDD DERL1 DHX29 DHX35 DHX36 DHX57 DHX8 DIS3 DLST DNAAF10 DNAJC18 DNM1L DOLPP1 DPYSL4 DYM EDC3 EDRF1 EFTUD2 EI24 EIF2AK1 EIF2AK3 EIF2B1 EIF2S3 EIF3A EIF3B EIF4E2 EIF4H ELAC2 ELAVL4 ELF2 ELOA ELP3 EML4 EPC1 EPC2 EPRS1 ERCC4 ESCO1 ESS2 ETNK1 EXD2 EXO5 EXOC2 EXOC4 EXOSC2 EXT2 EYA3 FAABTP FAF1 FAF2 FAM220A FAM53C FAM91A1 FAN1 FBH1 FBXO21 FBXO28 FBXO3 FBXO38 FCHO2 FCHSD2 FEM1B FHL1 FKTN FLVCR1 FNDC3A FNIP1 FOCAD FRS2 FSCN1 FTSJ1 FUBP1 FYTTD1 G3BP2 GALNT2 GANAB GARS1 GDAP1 GDAP2 GEMIN4 GEMIN5 GFPT1 GGNBP2 GID4 GLE1 GMPPB GNPNAT1 GOLGA5 GOLM1 GOLM2 GOLPH3 GORASP2 GOSR1 GPD2 GPN1 GRB2 GRPEL2 GRWD1 GSPT1 GTF2H3 GTF2I GTF3C4 GUF1 HARS2 HCFC2 HDAC6 HDLBP HDX HEATR6 HECTD2 HERC4 HERPUD2 HIF1A HIF1AN HINFP HINT3 HLTF HMG20A HMGXB4 HNRNPH2 HNRNPUL1 HP1BP3 HPS3 HSDL1 HSPA4 IARS1 IBTK IDE IFT38 ILF3 IMMT ING1 INPP5K INTS15 INTS4 INTS5 INTS6 INTS9 IPO7 IPO9 IREB2 ISG20L2 IST1 IWS1 JADE1 JRKL KAT7 KATNAL1 KBTBD2 KBTBD4 KBTBD6 KBTBD7 KCTD20 KCTD5 KDM3B KDM5A KDM5B KHDRBS1 KIAA0586 KIAA1191 KIF2A KIFAP3 KLHL12 KLHL15 KLHL20 KLHL22 KLHL28 KMT5A KMT5B KPNA1 KPNA3 KPNA4 KPNB1 KRAS LARP4 LARS1 LEMD2 LEMD3 LEO1 LGALSL LIG3 LIN54 LMBR1 LNPK LONRF1 LRCH3 LRP6 LRPPRC LRRC41 LRRC59 LTN1 MACIR MACO1 MAEA MAGED1 MAGEE2 MAGEF1 MAP3K2 MAP3K7 MAP4K3 MAP4K5 MAPK14 MAPKAPK5 MARK3 MAX MBTPS2 MDM2 MEAK7 MED14 MED23 MED25 MED9 METAP1 METTL13 MEX3C MICU1 MKRN1 MKRN2 MLH3 MLLT10 MOB1B MOCS3 MORC3 MRFAP1L1 MRPS27 MSL2 MTA1 MTDH MTHFSD MTMR1 MTMR2 MTNAP1 MTRFR MUL1 NAA35 NAA40 NADK NAT10 NBAS NBR1 NCBP1 NCBP2 NCBP3 NCOA5 NEK1 NEK4 NELFA NFXL1 NFYC NIPSNAP1 NKRF NLE1 NLN NMT2 NOC2L NOL8 NPAT NPLOC4 NRBP1 NRF1 NT5C2 NUB1 NUDT10 NUFIP1 NUFIP2 NUP133 NUP153 NUP155 NUP188 NUP50 NUP58 NUP62 NUP98 NUS1 OCRL OGFOD1 OPHN1 ORC2 OS9 OSBPL11 OXSR1 PABPC4 PAFAH1B2 PAK2 PALB2 PAN3 PANK1 PANK3 PANX1 PAPOLG PAPSS1 PAQR3 PARG PARP16 PASK PATZ1 PBRM1 PCBP1 PCDHB15 PCDHB5 PCIF1 PCM1 PCMTD2 PDCD6IP PDCD7 PDHA1 PDIK1L PDS5A PDS5B PDSS2 PELO PEX1 PEX13 PFKFB4 PGAP1 PGBD3 PHC2 PHF20L1 PHF3 PHF8 PHKB PHTF2 PIAS1 PIAS2 PICALM PIGM PIK3C3 PIK3CA PIP5K1A PJA1 PKNOX1 PLAA PLEKHA8 POFUT1 POLDIP3 POLR1B POLR2D POLR3B POLR3C POLR3D PPME1 PPP1R15B PPP1R8 PPP2R1A PPP2R2D PPP2R5E PPP4R3A PPP6R3 PRCC PRKAA1 PRKAB1 PRKAB2 PRKAR2A PRKCI PRKDC PRP4K PRPF4 PRPSAP1 PRUNE1 PSMD1 PSMD11 PSMD2 PSMD3 PSMD5 PSME4 PSMF1 PSPC1 PTEN PTK2 PTPN21 PTPN9 PURG PWWP2A PYGO1 R3HCC1L RAB14 RAB3GAP2 RAD17 RAD23B RAD50 RAE1 RAF1 RANBP6 RBAK RBBP5 RBL2 RBM10 RBM14 RBM15 RBM18 RBM22 RBM23 RBM26 RBM27 RBM4B RBMXL1 RCOR1 RCOR3 RDH11 REPS1 RESF1 REXO4 RFC1 RIC8A RIC8B RICTOR RIF1 RIMOC1 RLIM RNF121 RNF145 RNF146 RNF169 RNF185 RNF20 RNF34 RNF41 RNGTT RNMT RNPEP RNPS1 RPE RPGRIP1L RPIA RPRD1B RPS6KB1 RPS6KC1 RPUSD4 RRAGC RRN3 RSBN1L RSF1 RSPRY1 RTL8B RUFY3 RXRB SAR1A SCAF8 SCAMP1 SCARB2 SCFD2 SCO1 SCYL2 SCYL3 SEC23B SEC23IP SEC24A SEC61A1 SEC63 SECISBP2 SENP6 SENP7 SERAC1 SESTD1 SETDB1 SF3B2 SF3B3 SF3B4 SFMBT1 SFXN1 SGTA SH3GL1 SHOC2 SHPRH SIN3A SKIC3 SLAIN2 SLBP SLC16A14 SLC17A5 SLC25A36 SLC25A46 SLC30A5 SLC35A3 SLC38A2 SLC39A6 SLC39A7 SLC39A9 SLC6A15 SLC71A1 SLC7A6OS SLF2 SMAD1 SMAD2 SMAP1 SMARCAL1 SMARCD1 SMCHD1 SMG8 SMU1 SNAPC3 SND1 SNIP1 SNRNP200 SNX12 SOS2 SP4 SPAG9 SPATS2 SPOP SPRING1 SPTY2D1 SRPK1 STAM STAM2 STARD7 STAU2 STIP1 STRBP STRN3 STT3A SUDS3 SUPT20H TAB2 TADA1 TAF2 TANGO6 TASOR TBC1D22B TBC1D23 TBC1D5 TBCD TBCEL TBCK TBL1XR1 TBP TCF4 TERF2IP TFCP2 TFG TFIP11 THRAP3 THUMPD1 TIAL1 TLK2 TM9SF3 TMEM169 TMEM170B TMEM184C TMEM192 TMEM209 TMEM248 TMF1 TMOD3 TMUB2 TNKS2 TNPO3 TOMM20 TOMM70 TOP1 TOPBP1 TOPORS TOR1A TOX4 TPP2 TRAF7 TRAPPC11 TRAPPC8 TRIM27 TRIP12 TRPC4AP TSEN2 TSPAN5 TSR1 TSTD2 TTC19 TTC21B TTC39C TTC4 TTF1 TTI1 TUBGCP2 TUBGCP3 TUFT1 TUT4 TUT7 TWNK TXLNG TXNDC16 TXNRD1 TYW1 TYW2 U2AF2 U2SURP UAP1 UBA5 UBA6 UBE2G1 UBE2G2 UBE2H UBE2J1 UBE2R2 UBE3A UBE3C UBFD1 UBIAD1 UBR7 UBTD2 UBXN2B UCK2 UGCG UPRT URB2 USP10 USP13 USP33 USP37 USP38 USP47 UTP14A UTP14C UTP23 UTP25 VARS1 VCF1 VCP VEZT VGLL4 VIPAS39 VKORC1L1 VMA12 VMA22 VPS16 VPS26C VPS33A VPS33B VPS35 VPS37A VPS45 VPS4A VPS52 VPS8 WAPL WASHC5 WBP11 WBP1L WDFY1 WDR11 WDR26 WDR3 WDR33 WDR35 WDR36 WDR47 WDR48 WDR5 WDR6 WDR77 XAB2 XPNPEP1 XPO4 XPO5 XXYLT1 YKT6 YME1L1 YOD1 YTHDC1 YTHDF2 YTHDF3 YY1 ZBED4 ZBTB11 ZBTB2 ZBTB21 ZBTB22 ZBTB26 ZBTB35 ZBTB39 ZBTB8A ZBTB9 ZC3H14 ZC3H7A ZC4H2 ZCCHC8 ZDHHC17 ZDHHC3 ZFAND5 ZFP1 ZFP28 ZFP30 ZFP62 ZFP82 ZFP90 ZFP91 ZFR ZHX1 ZKSCAN2 ZKSCAN4 ZKSCAN5 ZKSCAN8 ZMYM2 ZMYM4 ZNF12 ZNF134 ZNF136 ZNF146 ZNF148 ZNF160 ZNF17 ZNF175 ZNF18 ZNF182 ZNF189 ZNF2 ZNF207 ZNF211 ZNF212 ZNF229 ZNF25 ZNF264 ZNF274 ZNF280D ZNF281 ZNF304 ZNF33A ZNF33B ZNF346 ZNF347 ZNF41 ZNF426 ZNF430 ZNF436 ZNF44 ZNF440 ZNF45 ZNF451 ZNF473 ZNF48 ZNF496 ZNF506 ZNF507 ZNF510 ZNF512 ZNF518B ZNF527 ZNF529 ZNF549 ZNF558 ZNF568 ZNF594 ZNF595 ZNF615 ZNF616 ZNF655 ZNF699 ZNF71 ZNF711 ZNF737 ZNF770 ZNF773 ZNF776 ZNF780A ZNF79 ZNF84 ZPR1 ZSCAN12 ZSCAN2 ZSCAN21 ZSCAN23 ZSWIM3 ZSWIM5 ZZZ3
Column: 12264_2021_770_MOESM4_ESM.xls-Top-only-Supplemental_Table_S3_P-value_and_FDR_of_each_gene_under_different_gene_ranking_conditions_and_lists_of_TriM_Top_TriM-only_Top-only_and_Overlap_genes
Caption: Supplementary file 4 (XLS 4802 KB)

Paper: PMC8783018 (part 4 of 9)
